Paper: PMC12372972
Source: Rummagene, which extracts columns of genes from supplementary tables. Genes are given as human symbols even where the study used another organism, and not in the table's order.

Column: BLOODA_ADV-2024-015332-mmc1.pdf-0-Unnamed_0
Genes (6): CCND1, CCR4, GATA3, MMP2, MMP9, RPL13A

Column: BLOODA_ADV-2024-015332-mmc1.pdf-1-Unnamed_0
Genes (7): CCND1, CCR4, GATA3, MMP2, MMP9, RPL13A, VEGFA
